Paper: PMC10570947
Source: Rummagene, which extracts columns of genes from supplementary tables. Genes are given as human symbols even where the study used another organism, and not in the table's order.

Column: main.nxml--Assignment
Caption: Fig. 5, respectively. Meanwhile, the summarized data were tabulated in Table 1, Table 2, **Table 3**  13C NMR for 1,2-bis[N,N’-6-(4-pyridylmethylamido)pyridyl-2-carboxyamido]butaneC1C2C10C12C5C7C6C11C13C4, C8C3C9
Genes (8): C12orf57, C2, C3, C5, C6, C7, C9, SUPT20H
